Paper: PMC13683878
Gene lists read by software from the paper's tables and supplementary files (Rummagene). Names were converted to human gene symbols, whatever the organism studied; row order is not kept.

Column: ADVS-9999-e77277-s002.xlsx-Supplementary_Table_S2-Primers_for_qPCR_analysis
Genes (14): MET ISG15 CUL4B HGF MYC PHLDA3 SMAD7 MIXL1 GSC SKIL FGF8 AFP LAMB3 MZF1
